Paper: PMC12870801
Gene lists read by software from the paper's tables and supplementary files (Rummagene). Names were converted to human gene symbols, whatever the organism studied; row order is not kept.

Column: main.nxml-Table_3-Gene_name
Genes (11): GAPDH, IL17A, IL2, IL4, IL6, MMP1, MMP2, MMP9, MUC1, NLRC3, NOD1
